Gene lists read by software from the paper's tables and supplementary files (Rummagene). Names were converted to human gene symbols, whatever the organism studied; row order is not kept.

Genes (6): CBLN3 MEF2C NEFH NGEF NTNG1 SLC6A3
Column: 41598_2025_Article_91079.nxml-Table_2-Hub_gene

Paper: PMC11865453
